Paper: PMC11509744
Source: Rummagene, which extracts columns of genes from supplementary tables. Genes are given as human symbols even where the study used another organism, and not in the table's order.

Column: microorganisms-12-02053.nxml-Table_2-StartCodon
Genes (7): ATM, GCG, GGT1, ITGA2B, TSHZ1, MPG, CGA
